Paper: PMC4272444
Source: Rummagene, which extracts columns of genes from supplementary tables. Genes are given as human symbols even where the study used another organism, and not in the table's order.

Column: v1.xml-Table_1-Gene
Genes (10): OCLN, EGFR, CD81, CLDN9, NPC1L1, CIDEB, LDLR, CLDN1, CLDN6, SCARB1
